Paper: PMC5579509
Source: Rummagene, which extracts columns of genes from supplementary tables. Genes are given as human symbols even where the study used another organism, and not in the table's order.

Column: emm2017115x5.xlsx-Sheet2-Supplementary_Table_4_List_of_potent_targets_of_miR-125b
Caption: Click here for additional data file
Genes (18): TP53INP1, LBH, SLC26A6, PRRC1, ABHD6, DAZAP2, SORT1, PCTP, ATP5MC2, SSR2, SH3BP4, TMED9, VPS4B, IER3IP1, IRF4, PODXL, PPP1CA, DYNLT3

Column: emm2017115x4.xlsx-Sheet1-Supplemental_Table_3_List_of_genes_regulated_by_miR-125b_fold_change_-2_P_0_05
Caption: Click here for additional data file
Genes (392): DCT, IGFBP6, NSF, SLC26A6, SPRYD3, LAMA1, E2F2, VCAN, CXCL8, FEM1A, EGR3, TMED9, LBH, STON1, ATP6V0A1, SHISA5, ANAPC16, TM7SF2, ENPP1, PLLP, MKNK2, ARHGAP31, MNAT1, SCAF11, BIRC3, TGM2, FCRLB, B3GLCT, MAG, CPEB1, PTBP3, ZBED4, TRPM4, ITGB3, CRELD1, DSG2, CPS1, PXYLP1, AGBL5, DPH2, DGUOK, TRIM4, DHRS3, ATP5MC2, MAN1B1, PBX3, CITED4, ETS1, OLFML2A, VGF, IRF4, CSRP1, PDLIM7, LOXL4, ITGA9, POP5, IER3IP1, SNAI2, VPS4B, NIPAL3, MAP4K2, STRA6, KLK3, P4HA2, MSMO1, TUBB2A, RAC1, RRBP1, CD46, ARHGDIB, AMMECR1, TCN1, SUPT3H, CTDSP2, PTGFRN, B4GALT6, FNDC5, TM4SF1, TUBB2B, TMEM50A, UST, COLGALT1, CASP6, RPS6KA1, SPHK1, LANCL1, CEACAM1, TRAK2, ZBTB20, POFUT2, AIF1L, NPTX1, TYW3, ITGB3BP, GID8, LINGO2, MICALL1, GNPTAB, IMPDH1, SLC41A3, TGFA, FAM107A, FZD9, RFX5, E2F5, FAM216A, POLE3, CYFIP2, ITGA4, ENDOD1, GRIK2, TYRP1, BRMS1, FYB1, ADAM19, ETF1, KITLG, STK4, WDR33, LIPA, SLC2A10, PLN, NECTIN2, RAP2A, FOXN3, POGLUT1, CRTAP, RGS1, TM9SF4, MAN2A1, CTXN1, RGS2, NLGN4X, CADPS2, TP53INP1, SLC44A1, UBE2R2, DLX1, PLSCR4, GUCD1, HMGCS1, DNAL4, UHRF1, PCDHB3, RAB11FIP1, EBF3, ANTXR2, RCN3, CADM1, COL5A2, MAP3K1, SOX4, RPL28, SSR2, CHSY3, ACAT2, KIAA0513, TLCD1, RNF125, OSBPL6, POMGNT1, ADAT1, DHCR7, IMPA2, BLMH, SLC50A1, TGFBR3, CHD2, TNFRSF10B, PPARGC1A, BAP1, IRF7, SIRT5, ANGPTL2, NT5E, TMEM45A, ADAP1, SUMO3, STK24, TTYH3, LIMS1, SUN2, PDE3B, DRAM1, INSIG1, WIPI1, E2F7, CAPNS1, ADAM9, CSNK1A1, SLC29A4, GINS3, CRYAB, SPACA9, CASP7, EFCAB14, TXNIP, KRT12, ADIRF, RAB17, TXNDC5, RBBP4, GPR180, EGR1, ARHGDIA, ANO6, SNRPD3, ABHD2, ROPN1, HS1BP3, PPT2, FCHSD2, COMMD4, TGFBR2, MIA, DUSP3, PAX8, CDC50A, TOMM34, FREM1, DDIAS, MMAB, ABHD6, TAPBP, TCTN3, LOC730098, TPM1, NINJ1, CPN1, CBX6, TYR, LMF1, AMPH, SEC24D, FRMD8, TMEM59, CANX, DDX17, UBA52, HBQ1, NEU1, LAD1, NPM3, C1orf216, THBS2, SAPCD2, PPT1, TUBB3, MRPS33, RPS23, ERMP1, BCL2L12, IRAK1, CKAP4, N4BP2L2, TSPAN9, METTL9, THBS1, MT1A, STARD7, EVA1A, ITGA10, KCNK3, NEMP1, NBL1, ZCWPW1, SF3A3, HTATIP2, RCAN1, MMP2, DRAM2, PCTP, YRDC, INKA1, MTFP1, TRNP1, TMX1, GPER1, SCOC, TAX1BP3, ITGA5, TPMT, ABRACL, MT2A, EXOC2, SORT1, SLC35B2, BLCAP, SEMA3C, C12orf76, SMIM3, IFI35, BRSK2, KAZALD1, IL17B, GORASP1, IGF2R, CIAO2A, PPM1F, LMAN2L, LYRM1, DUSP10, NNT, RAI14, SLC2A3, ALCAM, CD44, NAB1, SPATS2L, ITGB1BP1, FEN1, DYNLT3, CEP55, DVL3, ODC1, MOGS, IL1RAPL1, ID3, EEF1A2, PRRC1, GALNS, CALU, SYT6, CDK2, RAB22A, CCNC, PERP, BBS2, CCL2, EPOR, MINDY4, ZMYND12, P2RX4, CCNG2, SOX8, DENND2A, CREB3L2, ATP9A, CNN2, COPZ1, CHPF2, RFC5, RAD54L, HSPA5, ERLIN1, SLC35G2, CEMIP2, CAMK2B, MXD4, SUMF2, AQP11, CST1, SFMBT1, RPL34, PPP1R3F, SNRPB, GAL3ST1, DLX5, PTGES, DAZAP2, EDEM1, MMP8, SH3BP4, PPP1CA, DNASE2, POLR1D, MMP1, ALDH18A1, SERTAD4, PODXL, MMP28, SMARCC1, BCHE, MRPS35, H2AZ1, IFIH1, ARL9, SLC33A2, FAM50B, SEMA6A, PLOD2, TSKU, STX12, UBE2D4, TXNDC12, TAFA3, MINPP1, SYNC, CD59, WNK4, RER1, SNU13
